Paper: PMC6215914
Gene lists read by software from the paper's tables and supplementary files (Rummagene). Names were converted to human gene symbols, whatever the organism studied; row order is not kept.

Column: 00031-2018.nxml--Gene_symbol
Caption: altered cRNAs (138 genes). 48 of these genes were involved in immune system processes (**table 3**)  Differentially expressed genes in blood after azithromycin treatment involved in immune system processesSYKHLA-DRB3GBP5FCGR1BOAS2OAS1IL4RGBP1GBP2TAP1FYNOASLIL1RNIFI16FCGR1AHLA-HLILRB2PTPRCIRF7IL7RIGSF6ILF2HLA-FHLA-GBNIP3L
Genes (24): GBP5, OASL, IL1RN, OAS1, BNIP3L, HLA-DRB3, IFI16, FCGR1A, GBP2, IL7R, GBP1, HLA-F, OAS2, ILF2, IGSF6, IL4R, PTPRC, HLA-G, HFE, LILRB2, FYN, TAP1, SYK, IRF7
